Paper: PMC11557883
Source: Rummagene, which extracts columns of genes from supplementary tables. Genes are given as human symbols even where the study used another organism, and not in the table's order.

Column: 41598_2024_78152_MOESM3_ESM.xlsx-Pval_0_01_LFC_1_5-Table_S2_shMETTL3_vs_shCtrl_sequencing_results
Genes (386): AADAC, ABCD3, ABHD17B, ABTB1, ACADSB, ACSF3, ACSM3, ACTR6, ADAT1, ADD1, AFTPH, AGBL5, AGPS, AKR1C3, ALDH1A1, ANKRD27, ANKRD29, ANXA1, ANXA2, ARL6IP5, ARMC6, ASB8, ASCC1, ASPH, ASPHD1, ATF1, ATP1A1, ATP6V1E1, ATPSCKMT, AURKB, B3GNT3, B4GALT4, BBS12, BCL2A1, BLVRA, BMPR1A, BNIP3, BSDC1, BST1, C1S, C1orf115, C1orf198, C4BPA, C6orf62, CAAP1, CALU, CAMK1D, CAND1, CAPN2, CAPNS1, CAPRIN1, CASC3, CASP2, CCNG1, CD164, CD38, CD44, CDCA7, CDK5RAP2, CDK6, CEACAM6, CENPK, CHAF1A, CHD6, CHD9, CLDN2, CLMN, CMBL, CMPK1, CNOT4, COMMD4, COTL1, COX6A1, COX7C, CPE, CST3, CTSS, CUL4A, CXCL1, CXCL2, CXCL3, CXCL5, CYB5D2, CYP51A1, DAB2, DCK, DDX46, DENND4C, DHCR24, DHRS7B, DHX9, DKK1, DNAJC12, DOK4, DROSHA, EDN2, EEF1A1, EFNA1, EHBP1, EID1, EIF1AY, EPRS1, EPS8, ERLEC1, ESF1, ETS2, EXOC4, EXOC6, F2RL1, F2RL2, FAM107B, FAM217B, FAM3A, FBH1, FDPS, FGA, FGB, FGG, FGL1, FOSL1, FTO, FUBP3, FYTTD1, GABRA5, GALC, GBP1, GBP3, GJA1, GLDC, GNG11, GOLGA7, GOLPH3, GTPBP8, HDAC1, HDLBP, HGD, HK1, HMG20B, HMGCS1, HNRNPA1, HNRNPU, HPS3, HSDL2, HSPA12A, HSPA2, HSPB1, HSPH1, ID1, IFI35, IFITM2, IFRD2, IGFBP3, IGFBP7, IL1B, IL32, ING5, INPP4B, INSL4, ITIH2, ITSN1, KBTBD6, KCTD18, KCTD9, KHDRBS1, KIF23, KLHL20, KYNU, LCN2, LDLRAP1, LEPROTL1, LMBR1, LMCD1, LNP1, LRPAP1, LRRC40, LYPLA1, MAGEA6, MAP2K4, MAPK14, MBTPS1, MCCC2, MCFD2, MCPH1, METAP1, MIS18A, MLLT11, MMGT1, MMP7, MOB4, MRPL27, MSN, MT2A, MVK, MYO5C, NANP, NBR1, NEK6, NIPSNAP3B, NLN, NNMT, NOC2L, NOC3L, NPL, NRCAM, NUDT9, NUMB, NUP35, OLR1, OPA1, P3H2, PACSIN2, PCNA, PDZD11, PDZK1, PDZK1IP1, PHAF1, PI3, PIAS3, PICALM, PLA2G4A, PLAUR, PMEPA1, PNKD, POLR1B, PON3, PPP1CB, PPP1R15B, PPP2R2D, PPP2R3C, PPP2R5E, PPP4R1, PPP4R3A, PRDM4, PRKAG2, PROS1, PRPF40A, PSAT1, PTCD3, PYCR1, RAB10, RAB3GAP2, RACK1, RAI14, RBMX, RBPMS, RDH14, RHOBTB1, RHPN2, RNF103, RNF11, RNH1, RO60, RPA2, RPIA, RPL10, RPL10A, RPL13, RPL13A, RPL18, RPL18A, RPL19, RPL22, RPL22L1, RPL23, RPL23A, RPL24, RPL27, RPL27A, RPL28, RPL29, RPL30, RPL31, RPL34, RPL37, RPL37A, RPL38, RPL4, RPL41, RPL5, RPL6, RPL7, RPL9, RPLP1, RPS11, RPS14, RPS16, RPS20, RPS21, RPS24, RPS27A, RPS29, RPS3, RPS4X, RPS4Y1, RPS5, RPS6, RPS8, RPSA2, RRP15, RTL8B, SAA1, SDF2, SEC23A, SEC24A, SETD3, SF3B1, SF3B2, SGMS1, SLC26A6, SLC29A2, SLC38A9, SLC39A6, SLC5A6, SLPI, SLX9, SMAD2, SMC3, SNAP25, SNAPC3, SNX4, SPP1, SPTLC1, SPTSSA, SQLE, SRRM1, STAM, STAMBPL1, STARD7, STK25, STOM, STX16, SUPT16H, SWAP70, TACC2, TBK1, TCEA1, TCEAL8, TDG, TFPI2, TGS1, TIPARP, TMEM245, TMEM9, TMEM92, TMPO, TMX1, TNFAIP6, TOMM40, TP53BP2, TRIM24, TRIR, TSC22D1, TSN, TTC19, TTC27, TTC8, TUBA1A, TUBA4A, TWF1, TXN, TXNRD1, TYW3, UBL4A, UFM1, UGDH, UPK1B, UROD, USF2, USH1C, USO1, USP1, USP5, USP8, UVRAG, VCAN, VEZF1, VPS4B, VWA5A, WASHC5, XPO4, ZC3H7A, ZFP36L1, ZMPSTE24, ZRANB1, ZSCAN25, ZWINT

Column: 41598_2024_78152_MOESM3_ESM.xlsx-Pval_0_01_LFC_1_5-Unnamed_1; 41598_2024_78152_MOESM5_ESM.xlsx-overlap_with_TOPmRNA-Table_S4_Gene_overlap; 41598_2024_78152_MOESM5_ESM.xlsx-overlap_with_cyto_recap-df_TeloPrime
Genes (395): AADAC, ABCD3, ABHD17B, ABTB1, ACADSB, ACSF3, ACSM3, ACTR6, ADAT1, ADD1, AFTPH, AGBL5, AGPS, AKR1C3, ALDH1A1, ANKRD27, ANKRD29, ANXA1, ANXA2, ARL6IP5, ARMC6, ASB8, ASCC1, ASPH, ASPHD1, ATF1, ATP1A1, ATP6V1E1, ATPSCKMT, AURKB, B3GNT3, B4GALT4, BBS12, BCL2A1, BLVRA, BMPR1A, BNIP3, BSDC1, BST1, C1S, C1orf115, C1orf198, C4BPA, C6orf62, CAAP1, CALU, CAMK1D, CAND1, CAPN2, CAPNS1, CAPRIN1, CASC3, CASP2, CCNG1, CD164, CD38, CD44, CDCA7, CDK5RAP2, CDK6, CEACAM6, CENPK, CHAF1A, CHD6, CHD9, CLDN2, CLMN, CMBL, CMPK1, CNOT4, COMMD4, COTL1, COX6A1, COX7C, CPE, CST3, CTSS, CUL4A, CXCL1, CXCL2, CXCL3, CXCL5, CYB5D2, CYP51A1, DAB2, DCK, DDX46, DENND4C, DHCR24, DHRS7B, DHX9, DKK1, DNAJC12, DOK4, DROSHA, EDN2, EEF1A1, EFNA1, EHBP1, EID1, EIF1AY, EPRS1, EPS8, ERLEC1, ESF1, ETS2, EXOC4, EXOC6, F2RL1, F2RL2, FAM107B, FAM217B, FAM3A, FBH1, FDPS, FGA, FGB, FGG, FGL1, FOSL1, FTO, FUBP3, FYTTD1, GABRA5, GALC, GBP1, GBP3, GJA1, GLDC, GNG11, GOLGA7, GOLPH3, GTPBP8, HDAC1, HDLBP, HGD, HK1, HMG20B, HMGCS1, HNRNPA1, HNRNPU, HPS3, HSDL2, HSPA12A, HSPA2, HSPB1, HSPH1, ID1, IFI35, IFITM2, IFRD2, IGFBP3, IGFBP7, IL1B, IL32, ING5, INPP4B, INSL4, ITIH2, ITSN1, KBTBD6, KCTD18, KCTD9, KHDRBS1, KIF23, KLHL20, KYNU, LCN2, LDLRAP1, LEPROTL1, LMBR1, LMCD1, LNP1, LOC102723728, LRPAP1, LRRC40, LYPLA1, MAGEA6, MAP2K4, MAPK14, MBTPS1, MCCC2, MCFD2, MCPH1, METAP1, MIS18A, MLLT11, MMGT1, MMP7, MOB4, MRPL27, MSN, MT-ATP6, MT-CO1, MT-CO2, MT-CO3, MT-CYB, MT-ND4, MT-ND5, MT2A, MVK, MYO5C, NANP, NBR1, NEK6, NIPSNAP3B, NLN, NNMT, NOC2L, NOC3L, NOMO2, NPL, NRCAM, NUDT9, NUMB, NUP35, OLR1, OPA1, P3H2, PACSIN2, PCNA, PDZD11, PDZK1, PDZK1IP1, PHAF1, PI3, PIAS3, PICALM, PLA2G4A, PLAUR, PMEPA1, PNKD, POLR1B, PON3, PPP1CB, PPP1R15B, PPP2R2D, PPP2R3C, PPP2R5E, PPP4R1, PPP4R3A, PRDM4, PRKAG2, PROS1, PRPF40A, PSAT1, PTCD3, PYCR1, RAB10, RAB3GAP2, RACK1, RAI14, RBMX, RBPMS, RDH14, RHOBTB1, RHPN2, RNF103, RNF11, RNH1, RO60, RPA2, RPIA, RPL10, RPL10A, RPL13, RPL13A, RPL18, RPL18A, RPL19, RPL22, RPL22L1, RPL23, RPL23A, RPL24, RPL27, RPL27A, RPL28, RPL29, RPL30, RPL31, RPL34, RPL37, RPL37A, RPL38, RPL4, RPL41, RPL5, RPL6, RPL7, RPL9, RPLP1, RPS11, RPS14, RPS16, RPS20, RPS21, RPS24, RPS27A, RPS29, RPS3, RPS4X, RPS4Y1, RPS5, RPS6, RPS8, RPSA2, RRP15, RTL8B, SAA1, SDF2, SEC23A, SEC24A, SETD3, SF3B1, SF3B2, SGMS1, SLC26A6, SLC29A2, SLC38A9, SLC39A6, SLC5A6, SLPI, SLX9, SMAD2, SMC3, SNAP25, SNAPC3, SNX4, SPP1, SPTLC1, SPTSSA, SQLE, SRRM1, STAM, STAMBPL1, STARD7, STK25, STOM, STX16, SUPT16H, SWAP70, TACC2, TBK1, TCEA1, TCEAL8, TDG, TFPI2, TGS1, TIPARP, TMEM245, TMEM9, TMEM92, TMPO, TMX1, TNFAIP6, TOMM40, TP53BP2, TRIM24, TRIR, TSC22D1, TSN, TTC19, TTC27, TTC8, TUBA1A, TUBA4A, TWF1, TXN, TXNRD1, TYW3, UBL4A, UFM1, UGDH, UPK1B, UROD, USF2, USH1C, USO1, USP1, USP5, USP8, UVRAG, VCAN, VEZF1, VPS4B, VWA5A, WASHC5, XPO4, ZC3H7A, ZFP36L1, ZMPSTE24, ZRANB1, ZSCAN25, ZWINT

Column: 41598_2024_78152_MOESM5_ESM.xlsx-overlap_with_TOPmRNA-Unnamed_1
Genes (302): ACOT7, ADISSP, AHCY, AIP, ALDOA, AP2S1, APEX1, APRT, ATF4, ATP5F1A, ATP5F1D, ATP5F1E, ATP5MC2, ATP5ME, ATP5MF, ATP5MG, ATP5MJ, ATP5PO, ATP6V1F, AURKAIP1, BBLN, BCL2L12, BTF3, C12orf57, C19orf33, C19orf53, C1QBP, CAMLG, CCNB1IP1, CCNB2, CDK7, CHCHD10, CHCHD2, CLTA, COMMD6, COPE, COX4I1, COX5A, COX5B, COX6B1, COX6C, COX7A2, COX7A2L, COX7B, COX7C, COX8A, COXFA4, CRTAP, CUTA, DAP3, DDOST, DPH5, DPP7, EBPL, ECI1, EDF1, EEF1A1, EEF1A2, EEF1B2, EEF1D, EEF2, EIF2D, EIF3D, EIF3E, EIF3F, EIF3G, EIF3H, EIF3I, EIF3K, EIF3L, EIF3M, EIF6, ELOB, ERGIC3, ERP29, ESD, ETHE1, FAM174C, FAU, FBL, FIBP, FIS1, FXYD5, GAMT, GAPDH, GMPR2, GPX1, GPX4, GRAMD1A, GSTP1, H2AC25, HAX1, HCFC1R1, HIGD2A, HINT1, HMGA1, IGFBP6, IL18, IMPDH2, KRTCAP3, LAMTOR4, LDHB, LGALS1, LSM2, LSM3, LTA4H, MAP2K2, MDH2, MEA1, MICA, MMADHC, MND1, MPST, MRPL10, MRPL11, MRPL12, MRPL45, MRPL51, MRPS15, MRPS21, MT1E, MYG1, MYL6, MYL6B, MZT2A, MZT2B, NACA, NAP1L1, NDUFA1, NDUFAF8, NDUFB11, NDUFB4, NDUFB9, NDUFS3, NDUFS4, NDUFS5, NDUFS6, NHP2, NIPSNAP1, NOP53, NOPCHAP1, NPC2, NPM3, NT5C3B, NTAQ1, OST4, OXA1L, PAFAH1B3, PDLIM1, PDZD11, PFDN5, PHB2, PHPT1, PLP2, POLR1D, POLR2I, PPA1, PRDX5, PRKCSH, PROCR, PSMA5, PSMB4, PSMB5, PSMB7, PSMC3, PSMD8, PSME1, PTRHD1, RAB25, RAC2, RACK1, RGS10, ROMO1, RPL10, RPL10A, RPL11, RPL12, RPL13, RPL13A, RPL14, RPL15, RPL18, RPL18A, RPL19, RPL21, RPL22, RPL22L1, RPL23, RPL23A, RPL24, RPL26, RPL27, RPL27A, RPL28, RPL29, RPL3, RPL30, RPL31, RPL32, RPL34, RPL35, RPL35A, RPL36, RPL36AL, RPL37, RPL37A, RPL38, RPL39, RPL4, RPL41, RPL5, RPL6, RPL7, RPL7A, RPL8, RPL9, RPLP0, RPLP1, RPLP2, RPS10, RPS11, RPS12, RPS13, RPS14, RPS15, RPS15A, RPS16, RPS17, RPS18, RPS19, RPS2, RPS20, RPS21, RPS23, RPS24, RPS25, RPS26, RPS27, RPS27A, RPS28, RPS29, RPS3, RPS3A, RPS4X, RPS5, RPS6, RPS7, RPS8, RPS9, RPSA, S100A13, S100A6, SDHB, SEC11A, SEC61B, SF3B5, SHMT2, SLC25A3, SLC25A5, SLIRP, SMIM26, SNAPC2, SNRNP25, SNRPA, SNRPD2, SNRPE, SNRPF, SSNA1, SSR2, SSR4, SUMF2, TAF10, TBCA, TIMM10, TIMM13, TIMP1, TMEM14C, TMEM219, TMEM258, TMSB10, TOMM20, TOMM22, TOMM7, TPT1, TRAPPC1, TRIR, TRMT112, TSPO, TUFM, TXN2, UBA52, UBL7, UBXN1, UFC1, UQCRB, UQCRH, UQCRQ, VDAC2, WDR83OS, ZDHHC12, ZNF581, ZNRD2
